Paper: PMC12117060
Gene lists read by software from the paper's tables and supplementary files (Rummagene). Names were converted to human gene symbols, whatever the organism studied; row order is not kept.

Column: 41467_2025_60037_MOESM9_ESM.xlsx-FigS5-Unnamed_19
Genes (5): COL2A1 MMP3 SOX9 ACAN MMP13
